Gene lists read by software from the paper's tables and supplementary files (Rummagene). Names were converted to human gene symbols, whatever the organism studied; row order is not kept.

Genes (761): PAK3, PDGFRB, IRAK2, TRIO, CAMK1, AKT1, PIKFYVE, MAGI3, EPHB4, CSNK1A1, PRKCE, FLT4, MELK, CDK11B, STK36, MAP3K19, PI4KB, RIPK3, PHKG2, STYK1, CLK4, CLP1, NUAK2, GRK4, GTF2H1, GSK3B, ROS1, PRKAR1B, FRK, SRPK3, ATMIN, PRKACB, AAK1, TTN, MAPK3, STK11, DAPK2, AK4, MAP3K10, CDK13, MEX3B, CAMK4, AK7, PIM3, NUAK1, EPHB3, CDK4, CALM1, NME1-NME2, RSKR, MTOR, SBK1, ALPK1, KSR1, POMK, MAPKAPK3, FGFR4, DYRK1B, STRADB, TPD52L3, PFKP, NEK6, ACVR1, CKMT1B, IRAK3, ULK1, HUNK, YES1, CSNK1G3, ETNK1, AURKC, GRK3, STK17A, MKNK2, DYRK2, HASPIN, IP6K1, CKB, LMTK1, ERBB3, FGFRL1, PFKFB1, MPP4, PDGFRL, PKN2, MAP4K1, PAK1, MAPK6, MAP4K5, CSNK2B, TTBK2, PKN1, UCKL1, ERBB4, NRBP1, CDKL4, DGKD, CARD11, PRKG2, PRKAB1, NME2, MOK, CASK, GRK6, STK32C, WNK4, ULK4, BCR, NEK10, RAB11FIP5, PRKAA1, TNIK, DGKZ, LCK, CERKL, RPS6KA2, ACVR1B, NADK, FLT3, TRRAP, EGFR, MAP2K4, MAP4K3, PDK4, IPMK, CHUK, MUSK, BUB1, SCYL1, STK17B, DCLK1, LATS1, HCK, ITPKA, RIOK2, DCLK2, WEE2, CSF1R, ALPK2, TPK1, MAP2K2, MAST4, CDK20, PRKCB, ARSG, TBCK, MAP4K4, PRKAG3, PRKCH, PSKH1, PIK3CB, FN3K, MYO3A, LMTK3, PCK2, MPP2, DMPK, CDK9, PIK3R4, PRKD2, PKD1, C8orf44-SGK3, STK24, CSNK1E, IP6K3, CAD, PALS1, SLK, EIF2AK2, PIK3CG, PASK, DSTYK, HSPB8, ACVR1C, NTRK2, ATM, PDK2, FER, PI4K2A, TP53RK, ROCK2, MAP3K14, IRAK4, CSNK1A1L, PGK1, CDK12, PRKACG, IRAK1, DGKB, PIK3R5, SH3BP5, TAF1L, OSR1, ROCK1, CDK15, ERBB2, MAPK4, NEK1, RPS6KA6, TAF1, WEE1, PRPS1L1, RPS6KB2, MAP3K2, DAPK3, ABCC1, EPHB6, DOLK, RPS6KA5, SPHK1, BTK, TWF2, STK32A, HIPK4, IDNK, PRKG1, XYLB, EPHB2, STK39, MAP3K4, STK10, BRDT, BRSK1, ITK, N4BP2, RPS6KA3, MAPK9, PRKCD, ATR, SH3BP5L, MORN2, MAP3K20, BCKDK, MARK4, GUCY2F, IGFN1, MAPK8, TSSK2, PIK3R3, GK2, TPR, MYO3B, FASTKD5, SRC, MATK, MPP3, MAPK13, PLXNA3, RET, SIK2, KSR2, CSK, RIPK1, RIOK1, PANK4, C17orf75, CHEK2, ARAF, HK2, UCK2, ZAP70, MYLK4, CSNK1G2, PHKA2, GCK, FASTKD2, ABL1, MAPK10, JAK3, TESK1, PIK3C2A, ADPGK, BMPR1B, LIMK1, CDK19, KALRN, MAP3K3, PRKCA, MAPKAPK5, PRKCI, VRK2, GSK3A, MET, PNCK, DGKE, CDK17, MAPK11, SH3BP4, FLT1, GUK1, PANK3, NUP62, PIP4K2B, PTK6, AK9, FN3KRP, TAOK2, DCK, PI4K2B, ROR2, PPIP5K1, CDKL5, PCK1, PDGFRA, NIM1K, PPIP5K2, MAP3K13, ETNK2, NTRK3, SHPK, MARK1, RPS6KA4, EPHA10, CLK2, TNK1, PAK5, IGF1R, ADCK1, PLK4, STK3, AK8, BLK, EIF2AK3, UCK1, RAF1, MLKL, MAGI1, EIF2AK1, PNKP, CDK16, GAK, MINK1, MAP3K7, AMHR2, FGFR1, PRPS1, EEF2K, GALK2, MAPK12, DGKG, TNK2, PRKACA, CERT1, NTRK1, MAPKAPK2, CPNE3, CKMT1A, TEC, SRMS, PIK3C2G, PIP5K1B, SNRK, FGFR3, IPPK, DGKA, GK, CDC42BPA, TSSK3, SLAMF6, HIPK1, CIT, TK2, VRK3, STKLD1, GK5, MAP3K1, DDR2, CLK3, TTBK1, ITPK1, STK38L, AK2, GRK2, PKD2, FASTKD1, DLG1, DAPK1, TBK1, GLYCTK, AKT3, FXN, SPEG, EPHA4, STK25, WNK2, MAPK7, PHKB, TEX14, DYRK4, NEK5, MAST3, MAP3K5, LIMK2, RP2, PHKA1, NOL9, DGKI, MAST2, NME6, TYK2, NADK2, STK40, NEK2, CMPK1, MYLK3, NLK, PKLR, RIPK4, NEK4, HK3, VRK1, PRKX, CIB1, CAMKV, TIE1, MAP2K3, TSSK1B, FGFR2, ACVR2A, NMRK2, TRIM24, CROT, RFK, LRPPRC, CDK14, SMG1, AURKB, PLXNA4, TNNI3K, MAK, BRAF, PRAG1, PIP5KL1, CLK1, MAP3K12, TLK2, ANKK1, PIM1, CMPK2, CKS2, SRPK1, LRGUK, ITPKB, MOS, PRKAB2, BRD4, JAK1, BUB1B, TJP2, CAMKK2, PRKDC, DDR1, MASTL, SEPHS2, MARK2, NEK7, MKNK1, CDK1, PIK3CA, RBKS, EPHA7, AK1, MAP3K11, EPHA1, TRPM7, PRKD1, PDK1, STK33, MAPK1, CDK7, RPS6KA1, ADCK2, LRRK1, ACVRL1, SGK3, TRIM27, FES, LRRK2, HIPK3, ULK2, CDK5R1, PAPSS2, PRKAA2, TRIB1, PKN3, PTK2, PEAK1, CDC7, PDIK1L, TK1, PRKAG1, ACVR2B, CAMK1G, MORN1, FASTKD3, NPR2, PAN3, GUCY2C, DTYMK, DGUOK, MAP4K2, PFKFB3, AKT2, RPS6KL1, TRIM28, SCYL2, EPHA3, GSAP, NRBP2, NPR1, TYRO3, SRPK2, ERN1, PTK7, NME4, EXOSC10, ROR1, TKFC, COQ8B, LAMTOR3, NEK3, MYT1, MERTK, MAST1, RIPK2, NAGK, STK32B, CDK18, FASTKD4, OXSR1, CAMK2D, CDKL1, PANK2, PRKCQ, PAK2, TGFBR1, JAK2, PACSIN1, FYN, LATS2, DYRK3, SIK3, CAMK2G, EPHA2, CHKA, DLG3, EIF2AK4, BMPR1A, SGK2, PAK4, OBSCN, CSNK1D, MAP2K7, SRM, CDK10, PIK3CD, HKDC1, NME8, MAP2K5, MARK3, TTK, HUS1, TSSK4, CDC42BPG, PKDCC, FPGT-TNNI3K, CDK2, PAK6, PIP5K1C, PMVK, PXK, INSR, CDK6, COASY, PLK5, CAMK1D, NMRK1, PIP4K2C, MAP2K1, EPHB1, TAOK3, CSNK1G1, WHR1, LYN, NME9, TAF9, DGKQ, EPHA8, MAP3K9, TWF1, AK3, CERK, ALDH18A1, BMX, RIOK3, MAP3K8, PRKAR2A, PLK3, KDR, CSNK2A2, PIK3R1, MAP3K6, NME1, CAMKK1, BAZ1B, GNE, HK1, ABL2, PRKAR1A, FGGY, CKS1B, CKM, BRD2, PGM2L1, DYRK1A, KIT, TRIB2, AURKA, PIM2, CCL2, ATP23, IP6K2, PINK1, PTK2B, PRKAR2B, CDKL3, STK31, AXL, WNK1, PGK2, ALK, TXK, IKBKB, MYLK, ADCK5, ADK, IKBKE, MYLK2, PRKAG2, SIK1, MPP1, CKMT2, PFKFB4, CHKB, PRKCZ, SBK3, PRKCG, BRSK2, NME5, FCSK, GRK7, STK4, RNASEL, SBK2, CSNK2A1, FGR, CD2, MPP7, CIB4, EPHA6, BRD3, PIK3C2B, KHK, PLAU, NEK8, CHEK1, ALPK3, ERN2, CAMK2B, DCAKD, SGK1, PIK3C3, CDC42BPB, STRADA, AGK, TSSK6, LTK, CDKL2, UHMK1, PAPSS1, ULK3, MST1, PFKFB2, RPS6KC1, PDK3, TGFBR2, DGKH, SPHK2, PRPS2, DGKK, PIP5K1A, TLK1, WNK3, MAP3K15, DCLK3, NRK, TEK, TAOK1, ACTR2, CILK1, NTPCR, NEK9, GALK1, BMPR2, PHKG1, CDK5, STK26, CDK3, TESK2, PFKM, PIP4K2A, FASTK, CAMK2A, AK5, PDXK, TRIM33, PBK, PFKL, NME3, INSRR, RYK, SNX16, TAB1, MST1R, MVK, ITPKC, RPS6KB1, COQ8A, MAPK14, TRIB3, PKMYT1, PKM, CALM3, PDPK1, GRK5, MAPK15, CDK11A, PRKRA, PI4KA, NEK11, GUCY2D, LMTK2, PRP4K, SCYL3, EPHA5, PLK2, TRPM6, MAP2K6, ILK, CRKL, PSKH2, HIPK2, STK16, NME7, TGFBR3, PANK1, SYK, PLK1, BMP2K, STK35, PRKD3
Column: 2022_281668_THUS_TABLES3_SUPPL.xlsx-Raw_Read_Count-Gene

Genes (762): BRD3, DYRK3, HCK, MAPK4, PKD1, MAPK12, NLK, PI4K2B, TTK, ACVR1C, PRKCI, PRKCA, PHKA2, CHEK1, TESK1, IPPK, HIPK3, MAK, EPHA6, CSNK1A1, ERBB2, BMP2K, MPP1, CROT, NRK, NEK4, GALK2, MYLK2, LMTK1, NEK5, NEK7, FCSK, SGK2, SCYL1, GRK2, ACVR1B, SH3BP4, FASTK, MAP4K3, EPHA7, FGFR4, STK40, MERTK, EPHB4, GK, PDK3, CALM3, TRIB2, DCAKD, C17orf75, PRKAB2, LIMK2, SRPK1, UCKL1, PIM3, STK32A, CDK19, PDK4, FASTKD4, CIT, SRMS, PFKP, NME9, STK35, PRKAR1A, PLK5, NEK6, TSSK2, TESK2, PCK2, CASK, CHKA, TPK1, MAP3K13, DGKA, EIF2AK2, CDK4, CKMT1A, NME2, MAPK15, MOS, PKD2, AK7, PRPS1L1, RIPK1, PNKP, PIK3CG, TRRAP, LMTK3, TRPM6, JAK2, AK1, EXOSC10, FASTKD5, TNK1, SNX16, RPS6KA4, WNK1, SNRK, STK17A, SRPK2, SGK1, PDPK1, ADK, CSF1R, CSNK2A1, EPHA3, CARD11, ULK1, ROR1, LRPPRC, TGFBR2, PIP4K2A, GCK, PBK, NME3, PKN1, NME7, PI4K2A, CMPK2, RPS6KA1, ADCK5, MPP7, PRKAA2, ACVRL1, PAK6, PIK3R4, BMPR2, FN3K, PMVK, XYLB, AGK, RFK, PRKAR2A, NOL9, KHK, SPEG, ALPK3, MTOR, PGK2, RP2, ULK4, MAST3, MAPK11, CKS2, MAPK8, TAB1, ERBB3, LMTK2, PDK2, UCK2, TKFC, SIK3, STK36, NUAK2, ITPKB, PIP4K2C, CDK11A, NMRK1, PRKAR2B, DYRK1A, EPHB3, MAP4K2, MYLK3, VRK3, STYK1, MAST4, IRAK4, LRGUK, ABL1, ACVR2B, PRKAG3, CDK10, PFKM, DAPK2, STK26, RIOK2, TSSK1B, MAP3K12, AKT1, DDR2, CDK1, KSR1, MARK2, PASK, ROR2, NEK11, IDNK, STKLD1, INSRR, STK39, TJP2, RIOK1, HUS1, CPNE3, BMPR1B, AXL, GSK3A, MARK3, DGKZ, ALDH18A1, CDKL5, MAGI1, IGF1R, MELK, PAK2, ACVR1, MAP2K3, DLG3, BRD2, PAK3, CAMK1, TEK, ADCK1, MINK1, FYN, PRKCH, TWF2, GUCY2C, PKM, DMPK, DGKE, BMPR1A, MAPK10, CAMK1G, CIB4, PRPS1, TNIK, PAK4, NTRK3, SPHK2, PIP5K1A, AURKA, EGFR, HKDC1, PRP4K, ETNK2, ATM, LYN, CAMK2B, GRK4, DAPK3, CALM1, HIPK4, EIF2AK1, RSKR, CLK4, BRSK1, PCK1, CDK9, PRKAB1, TPD52L3, MAP3K3, CDK14, MAPKAPK5, NEK10, TRPM7, AURKB, SLAMF6, PRKCG, AK5, BMX, PIM1, HSPB8, PRKAG2, TWF1, WEE2, EPHB6, MAPK1, SIK2, PFKFB2, CHKB, NAGK, GRK7, PTK2B, IGFN1, OBSCN, UCK1, SH3BP5, AURKC, CAD, PIK3C2G, MAPK14, ARAF, AK8, MAPK3, PGM2L1, CSNK1G2, PRKCB, PSKH1, PPIP5K2, DGKI, EIF2AK4, CAMK4, PTK2, BRSK2, EPHA4, MAP2K1, ITPK1, CLK3, RPS6KA6, GSK3B, ANKK1, PIP5KL1, MAP3K11, GRK5, CAMKV, HK3, STK4, MAP2K6, DSTYK, JAK3, RNASEL, TP53RK, PFKFB3, CDKL3, YES1, PEAK1, LCK, FXN, MAP2K2, SH3BP5L, PRKACB, CDK7, ABCC1, HIPK1, CDK2, SRPK3, ZAP70, NMRK2, DOLK, PFKFB4, MOK, GK5, DGKQ, FGFR2, DLG1, BCKDK, PDGFRA, MKNK2, CERKL, RAF1, ADCK2, ATR, ROCK2, MAST1, ILK, BUB1B, PLK4, LRRK2, MAPK9, TAOK3, ERN2, NME1, NEK8, ACTR2, COQ8A, RET, TGFBR3, CIB1, C8orf44-SGK3, TRIM27, VRK2, WHR1, CSNK1D, PHKG1, HK1, EPHA2, MAP3K2, CLK1, CDK11B, MAP4K5, PHKA1, MAP4K4, PSKH2, CAMK2A, TK1, CDK5R1, MAP3K6, FLT4, TAOK2, MEX3B, ULK2, TYRO3, KSR2, PKDCC, PIK3CA, NME6, GTF2H1, CAMK2D, CKB, CAMK2G, FLT1, FASTKD2, PLAU, CSNK2A2, STK10, CDK6, ALPK2, MAP3K8, GRK3, MAP3K15, STK31, STRADB, MARK1, N4BP2, MORN2, MYT1, NME1-NME2, TSSK4, TLK2, PRPS2, RPS6KB1, EIF2AK3, CILK1, PIP5K1B, EPHA10, ALK, GSAP, CERK, SBK3, CDC7, LATS1, PAPSS2, GK2, PIK3R5, IPMK, SGK3, PRKAA1, OXSR1, RAB11FIP5, GUK1, RYK, PANK3, SLK, MAP3K21, PHKG2, AAK1, ROCK1, GLYCTK, HUNK, MAP2K5, RPS6KL1, IP6K1, PRKAR1B, TTBK2, NADK2, CDK13, STK33, SHPK, CAMK1D, TRIB3, IRAK2, NME5, PAN3, BCR, PGK1, DYRK1B, RIPK2, STK25, PDGFRL, DGKB, TIE1, AK4, MAP2K4, MYLK4, IRAK1, HK2, PRKD2, TBCK, PRKD3, NEK1, MATK, CDC42BPB, DCLK1, ACVR2A, CSNK1G3, CMPK1, MAP2K7, EPHA5, DGKK, CDK18, TK2, PIK3R1, PKMYT1, MAPK6, PI4KA, STK24, FGGY, CDC42BPA, BRAF, IP6K2, COQ8B, TEX14, LIMK1, PLK1, DCK, PANK4, PRKG2, PANK2, KDR, PXK, CSK, ETNK1, SCYL2, AK2, CKM, CKMT1B, MAP3K14, TEC, RIPK3, NTPCR, BRDT, WNK2, NME8, TAF9, CKS1B, PLXNA3, ARSG, MPP4, MAP3K19, CDKL4, BAZ1B, MAPKAPK2, DCLK3, BTK, FN3KRP, ATP23, GALK1, EPHA8, TGFBR1, PKN3, MPP2, IKBKE, NRBP2, PIP5K1C, CHEK2, BLK, PIK3CB, CCL2, TRIM24, DGKD, CLP1, MPP3, KALRN, PRKG1, PIK3C3, CHUK, FGFR3, STK32B, CLK2, TAF1, TRIM33, TAOK1, KIT, FER, CDK5, PRKCE, HASPIN, BUB1, PKN2, MVK, MAP3K5, WNK4, PPIP5K1, FGR, IRAK3, MUSK, PRKACG, CDK17, TYK2, PIKFYVE, RPS6KB2, MAST2, RPS6KA3, CSNK1E, SRM, ROS1, CRKL, PRKDC, MAP4K1, BRD4, NME4, AK3, NIM1K, SBK2, PIK3R3, PRKACA, ATMIN, PRKCD, STRADA, AMHR2, PRKD1, PIM2, AK9, STK17B, STK38L, PINK1, FASTKD1, PTK7, CDKL2, SMG1, LAMTOR3, LATS2, NUP62, FLT3, ITPKA, LTK, MASTL, TNNI3K, CDK15, PIK3C2B, MAPK7, PAK5, MAP3K7, PIP4K2B, TNK2, MLKL, LRRK1, TTBK1, FASTKD3, PRAG1, TXK, RIPK4, OSR1, PRKAG1, CD2, CERT1, TRIO, CSNK2B, EPHA1, TAF1L, MAGI3, VRK1, EPHB1, SIK1, CAMKK2, GNE, MAPK13, MKNK1, ABL2, DTYMK, ALPK1, CDK20, PRKCZ, DDR1, SPHK1, PDXK, PAPSS1, TSSK6, DGUOK, GRK6, WEE1, MYO3B, CDK3, TPR, TLK1, SYK, MORN1, SRC, DYRK4, SEPHS2, NEK2, ULK3, DGKG, COASY, PDIK1L, PANK1, MAP3K10, IKBKB, MARK4, PFKFB1, TSSK3, NPR1, SCYL3, PACSIN1, PDGFRB, MAP3K4, GUCY2D, PRKRA, CDK16, FRK, NEK9, AKT2, PALS1, PKLR, CDC42BPG, ADPGK, CAMKK1, CDK12, DYRK2, HIPK2, STK32C, CSNK1A1L, NUAK1, PHKB, TBK1, AKT3, SBK1, NADK, POMK, PIK3C2A, DGKH, GAK, NTRK2, PNCK, PLK2, ITK, DAPK1, MAP3K1, CSNK1G1, GUCY2F, IP6K3, RBKS, RPS6KA5, FES, MYO3A, PRKCQ, MET, PDK1, TRIM28, DCLK2, CKMT2, PI4KB, PFKL, UHMK1, EEF2K, MYLK, RPS6KC1, FGFR1, ERN1, ITPKC, TRIB1, TTN, PAK1, NRBP1, FPGT-TNNI3K, MAPKAPK3, PLK3, RIOK3, PIK3CD, RPS6KA2, PLXNA4, INSR, NTRK1, STK11, FGFRL1, PRKX, MST1, EPHB2, MAP3K9, WNK3, JAK1, MAP3K20, PTK6, STK3, NEK3, CDKL1, STK16, NPR2, ERBB4, MST1R
Column: 2022_281668_THUS_TABLES3_SUPPL.xlsx-Gene-based_results-GeneSymbol

Paper: PMC9973496
